Gene lists read by software from the paper's tables and supplementary files (Rummagene). Names were converted to human gene symbols, whatever the organism studied; row order is not kept.

Genes (5): ACTN4, CLTA, ESYT1, SEPTIN2, VCL
Column: JCB_202204099.nxml--Gene
Caption: 20 ms, 1,500 V pulse according to the manufacturer’s instructions. Sequences are provided in **Table 5**  HDR and gRNA sequences for targeted genesESYT1CLTAVCLSEPTIN2ACTN4

Paper: PMC9698391
